Paper: PMC9537523 (part 5 of 5)
Source: Rummagene, which extracts columns of genes from supplementary tables. Genes are given as human symbols even where the study used another organism, and not in the table's order.

Column: 41467_2022_33364_MOESM7_ESM.xlsx-scores_wilcoxon_1_MONTH_ORG-NP4_n
Caption: fetal human cortex (CTX), LGE, or MGE at 7, 9, and 11 PCW8 (Fig. **4**)  Supplementary Data 4
Genes (946): AAMDC, ABHD3, ACAA2, ACTN1, ADAMTS3, ADGRL2, AGPAT2, AHCY, AIF1L, AK2, AK3, AK4, AKR7A2, ALDH6A1, ALDOA, ALDOC, AMMECR1, ANAPC16, ANK2, ANOS1, ANP32A, ANP32B, ANP32E, ANTXR1, ANXA5, APBB2, ARGLU1, ARHGAP5, ARID5B, ARL3, ARL5A, ARL6IP6, ARLN, ASAP1, ASCL1, ASPH, ASPM, ATAD2, ATP1A1, ATP1A2, ATP5F1A, ATP5MC2, ATP6V0E1, ATPAF1, ATRAID, AURKA, AURKB, AXL, B2M, BANF1, BARD1, BAZ2B, BBX, BCAT1, BCCIP, BCKDK, BDH2, BET1, BIRC5, BLVRB, BNIP3, BNIP3L, BOC, BORCS7, BRCA1, BTF3, BTG1, BTG2, BTG3, BUB3, C11orf87, C21orf58, C22orf39, C6orf120, CAAP1, CALD1, CALM1, CALR, CALU, CAMTA1, CANX, CARHSP1, CASP3, CCDC34, CCDC6, CCDC74A, CCDC90B, CCN1, CCNA2, CCNB1, CCNB1IP1, CCNB2, CCND2, CCNG1, CCNL1, CCT3, CD47, CD82, CD99, CDC20, CDC40, CDCA3, CDCA4, CDCA5, CDCA7L, CDCA8, CDH2, CDH6, CDK1, CDK4, CDKN1B, CDKN3, CDO1, CDON, CENPA, CENPE, CENPF, CENPH, CENPK, CENPN, CENPU, CENPV, CETN2, CFL2, CHRDL1, CHTOP, CIART, CIB1, CIRBP, CKAP2, CKAP2L, CKB, CKS1B, CKS2, CLIC1, CLNS1A, CLU, CMBL, CMTM3, CMTM7, CMTM8, CNBP, CNIH1, CNP, CNTFR, CNTLN, CNTNAP3B, COA4, COA5, COL11A1, COL2A1, COL4A5, COL4A6, COL5A2, COMMD6, COMT, COPZ1, CRB2, CREB5, CREM, CROT, CRYL1, CRYZ, CTNNAL1, CTNND1, CXCR4, CYBA, CYREN, CZIB, DAG1, DAP, DARS1, DAZAP2, DBF4, DBI, DCBLD2, DCT, DDAH1, DDIT4, DDX3X, DEK, DENND2B, DHFR, DHX40, DKK3, DLGAP5, DMAC1, DNAH11, DNAJB2, DNAJB4, DNAJC1, DNAJC19, DNALI1, DNPH1, DOK5, DPCD, DPH5, DPP7, DPPA4, DTD2, DTYMK, DUSP16, DYNC2LI1, DYRK4, EBPL, ECI2, EDNRB, EEF1A1, EEF1B2, EEF1D, EEF2, EFNA4, EFNA5, EFNB1, EFNB2, EGLN3, EGR1, EID1, EIF1AY, EIF2S3, EIF3A, EIF3D, EIF3E, EIF3F, EIF3G, EIF3H, EIF3L, EIF3M, EIF4B, EMP2, EMP3, EMX2, ENKUR, ENO1, ENOSF1, EPB41L2, EPHX2, EPS8, ERCC1, ERGIC3, ERH, ERICH1, ESCO1, ESD, ESPN, ETV1, ETV5, EXOC6, EXOSC8, FABP7, FADS1, FAM107A, FAM13A, FAM162A, FAM181A, FAM181B, FAM217B, FAT1, FAT3, FAU, FBL, FBXO16, FBXO5, FDX1, FGFBP3, FHOD3, FILIP1, FKBP10, FKBP9, FN3KRP, FOS, FOSB, FOXG1, FOXO3, FOXP1, FRMD4B, FRYL, FRZB, FSTL1, FUS, FUT8, FUT9, FXN, FZD2, FZD3, FZD8, G3BP1, GALK1, GALM, GAPDH, GAREM1, GAS1, GCA, GCNT1, GCSH, GFRA1, GGA2, GINS2, GINS4, GLI3, GLO1, GLUL, GMNN, GMPR2, GNG11, GNG5, GNPDA1, GPC1, GPC3, GPC4, GPC6, GPM6B, GPR108, GPRC5B, GRAMD1C, GRB14, GSTK1, GSTO1, GSTP1, GSX2, GTSE1, GULP1, GYG1, GYPC, H1-0, H1-10, H1-2, H2AJ, H2AX, H2AZ1, H2AZ2, HADH, HADHA, HADHB, HAT1, HDAC1, HEATR5A, HEBP1, HELLS, HES1, HES4, HIBCH, HIGD2A, HILPDA, HK2, HLA-A, HLA-B, HLA-C, HMG20B, HMGA1, HMGA2, HMGB1, HMGB2, HMGN2, HMGN3, HMMR, HNRNPA1, HNRNPA1L2, HNRNPA2B1, HNRNPA3, HNRNPC, HNRNPF, HNRNPK, HNRNPM, HS6ST2, HSD17B11, HSD17B12, HSP90B1, HSPB1, HSPD1, ID2, ID4, IER2, IFI27L2, IFI6, IFITM2, IFITM3, IFT57, IGF2BP2, IGFBP2, IKBIP, IMPDH2, INSIG2, INTU, IPO5, ISYNA1, ITGA2, ITGA6, ITGAV, ITGB8, ITM2B, ITPRID2, JADE1, JPH1, JUN, JUNB, JUND, KAT6B, KCNN3, KCNQ3, KCTD6, KDM3A, KHDC1, KIF20B, KRCC1, KXD1, LAMA4, LAMP5, LAMTOR1, LAMTOR3, LARP7, LDB2, LDHA, LDHB, LHFPL6, LHX2, LIFR, LIMCH1, LIPG, LIX1, LMO1, LMO4, LPAR4, LRP6, LRRC1, LRRC17, LSAMP, LSM5, LSM8, LTA4H, LTBP4, LUC7L3, LYPLAL1, LYRM4, LZTFL1, MACIR, MAD2L1, MAGOH, MAN1A2, MAP2K1, MAP3K8, MAPKAPK3, MARCKS, MASP1, MCM3, MCM5, MCUB, MDFI, MED28, MED30, MEGF10, MEIS2, MESD, METAP1D, METRN, MGME1, MID1, MIF, MIS18BP1, MKI67, MLF1, MMS22L, MOB3B, MOXD1, MPDZ, MPI, MPST, MPV17, MRC2, MRPL11, MRPL16, MRPL40, MRPL57, MRPS27, MSI1, MSI2, MT-ND6, MT3, MXD3, MYO10, MYO6, MYORG, N4BP2L2, NACA, NAP1L1, NAV1, NAXE, NBPF14, NBPF19, NCK1, NDC80, NDE1, NDN, NECTIN3, NEK6, NENF, NES, NFE2L2, NFIA, NFIB, NINJ1, NIT1, NKAIN3, NKAIN4, NLGN1, NME4, NONO, NOP53, NOTCH1, NOTCH2, NOTCH3, NPAS3, NPC2, NPM1, NR2E1, NSRP1, NTRK2, NTRK3, NUDCD2, NUP93, NUSAP1, OBSL1, OSBPL1A, OSTC, OTX2, OXA1L, P3H4, P4HA1, P4HB, PABPC1, PAICS, PALS1, PAM, PAQR6, PAQR8, PARVA, PAWR, PAX6, PBK, PCBP2, PCDH19, PCDH9, PCLAF, PDE4B, PDIA6, PDK1, PDLIM2, PDLIM3, PDLIM5, PEA15, PEX2, PFDN5, PFDN6, PFKL, PFKP, PGAM1, PGK1, PGM1, PHB2, PHGDH, PIH1D1, PKM, PKN2, PLAT, PLEKHA5, PLEKHB1, PLIN3, PLOD2, PLPP3, PMP22, PMPCB, PNISR, PNN, PNRC1, PNRC2, POLR2J, PON2, POU3F2, POU3F3, PPA2, PPIF, PPIH, PPIL3, PPP1CC, PPP1R17, PPT1, PRC1, PRCP, PRDM16, PRDX1, PRDX4, PRDX6, PRKCSH, PRP4K, PRPF31, PRPS1, PRPSAP1, PRR16, PRRX1, PSAT1, PSIP1, PSMA1, PSMA5, PSMD10, PSME1, PSRC1, PTGR1, PTN, PTPMT1, PTPRZ1, PTTG1, PTX3, PUF60, PXDN, PXMP2, QDPR, QKI, QPRT, RAB13, RAB28, RAB31, RAB8B, RACK1, RAD51AP1, RAI14, RALGPS2, RAMP1, RAN, RASSF10, RBCK1, RBIS, RBM39, RBMX, RCC1, RCL1, RCN1, RDX, REEP3, REST, RFC1, RFX5, RFXANK, RGCC, RGMA, RGS20, RHEB, RHOA, RHOC, RHOJ, RIC3, RIDA, RILPL2, RMI2, RNASEH2A, RNASEH2B, RNASEH2C, RNASET2, RNF130, RPA1, RPA2, RPA3, RPL10, RPL10A, RPL11, RPL12, RPL13, RPL13A, RPL14, RPL15, RPL17, RPL18, RPL18A, RPL19, RPL21, RPL22, RPL22L1, RPL23, RPL23A, RPL24, RPL26, RPL27, RPL27A, RPL28, RPL29, RPL3, RPL30, RPL31, RPL32, RPL34, RPL35, RPL35A, RPL36, RPL36A, RPL36AL, RPL37, RPL37A, RPL38, RPL39, RPL4, RPL41, RPL5, RPL6, RPL7, RPL7A, RPL8, RPL9, RPLP0, RPLP1, RPLP2, RPN2, RPP25L, RPS10, RPS11, RPS12, RPS13, RPS14, RPS15, RPS15A, RPS16, RPS17, RPS18, RPS19, RPS2, RPS20, RPS21, RPS23, RPS24, RPS25, RPS27, RPS27A, RPS27L, RPS28, RPS29, RPS3, RPS3A, RPS4X, RPS4Y1, RPS5, RPS6, RPS7, RPS8, RPS9, RPSA, RRBP1, RSL1D1, RSRP1, S100A6, S1PR1, SALL1, SALL3, SAT1, SCAF11, SCAF4, SCP2, SCRG1, SDCBP, SDHAF3, SDHC, SDHD, SDK2, SEC11A, SEC61G, SELENBP1, SERBP1, SERF2, SERP1, SERPINB6, SF3B6, SFRP1, SFRP2, SGO1, SGO2, SH3BGRL, SH3RF1, SHISA2, SIVA1, SKA2, SLC16A1, SLC16A3, SLC16A9, SLC1A3, SLC25A3, SLC25A37, SLC25A5, SLC25A6, SLC2A1, SLC7A11, SMC2, SMC4, SMIM20, SMIM26, SMIM30, SNAPIN, SNRNP25, SNRPA, SNRPB, SNRPC, SNRPD2, SNRPD3, SNRPE, SNX13, SNX3, SNX5, SOD1, SON, SORBS3, SORCS1, SOX2, SOX21, SOX3, SOX5, SOX6, SOX9, SPAG16, SPARC, SPART, SPATS2L, SPC25, SPECC1, SPHK1, SPMIP6, SRI, SRSF1, SRSF10, SRSF2, SRSF3, SRSF5, SRSF9, SRY, SSB, SSR2, ST13, STAG2, STIM2, STK17A, STK39, STOML2, SUCLG1, SUPT3H, SUPT4H1, SWI5, SYNE2, SYPL1, TAFA1, TCEAL9, TCF4, TCF7L1, TCF7L2, TCTN3, TEAD2, TET1, TFDP2, TGFB2, TGIF1, TGIF2, TIMP1, TJP1, TLE1, TMA16, TMBIM6, TMED10, TMED9, TMEM101, TMEM107, TMEM123, TMEM129, TMEM131, TMEM14C, TMEM170A, TMEM243, TMEM255A, TMEM258, TMEM45A, TMEM47, TMEM9, TMEM98, TMPRSS5, TMX1, TNIP1, TOMM22, TOMM7, TOP2A, TOX, TP53I13, TPI1, TPM1, TPPP3, TPT1, TPX2, TRAM1, TRAPPC6A, TRIB2, TRIM24, TRIP6, TRMT112, TSEN34, TSPAN14, TSPAN18, TSPAN3, TSPAN5, TSPAN6, TSPO, TTYH1, TXNDC12, TXNIP, TYMS, UBA52, UBAC2, UBB, UBE2C, UBE2G1, UBXN11, UBXN4, UCP2, UFC1, UHRF1, UQCRB, USP1, USP16, VEGFA, VEPH1, VGLL4, VIM, VPS37B, WASF3, WDR45B, WDR54, WSB1, WWTR1, XRCC2, XRCC6, ZBTB20, ZCCHC17, ZCCHC9, ZEB1, ZEB2, ZFP36L1, ZFP36L2, ZFTRAF1, ZKSCAN1, ZMAT1, ZNF22, ZNF292, ZNF385D, ZNF511, ZWINT

Column: 41467_2022_33364_MOESM7_ESM.xlsx-scores_wilcoxon_1_MONTH_ORG-NP5_n
Caption: fetal human cortex (CTX), LGE, or MGE at 7, 9, and 11 PCW8 (Fig. **4**)  Supplementary Data 4
Genes (969): ABCD3, ABT1, ACAA2, ACP1, ADAMTS3, ADAMTS9, ADGRL2, ADH5, ADI1, AIF1L, AK2, AK4, AKAP7, AKR7A2, ALDH9A1, ALDOA, AMMECR1, ANAPC11, ANAPC16, ANGPTL1, ANK2, ANKS1B, ANOS1, ANP32A, ANP32B, ANP32E, ANXA5, ANXA6, APBB2, APRT, ARHGAP29, ARHGAP5, ARID5B, ARL3, ARL5A, ARL6IP6, ARLN, ASPH, ASPM, ATAD2, ATOH8, ATP1A2, ATP5F1D, ATP5MC2, ATP5ME, ATP5MF, ATP5PD, ATP6V0E1, ATRAID, AURKB, B2M, BAALC, BANF1, BARD1, BBX, BEX3, BICD1, BIRC5, BLOC1S1, BNIP3, BNIP3L, BOC, BRCA2, BRD7, BTG3, C12orf75, C19orf53, C22orf39, CA12, CACYBP, CALB1, CALD1, CALM1, CALR, CALU, CAMTA1, CANX, CAPZA2, CAPZB, CARHSP1, CASP3, CAST, CBX5, CCDC14, CCDC174, CCDC34, CCDC90B, CCN1, CCNA2, CCNB1, CCNB2, CCNG1, CD151, CD47, CD63, CD82, CD99, CDC20, CDC42BPA, CDCA3, CDCA4, CDCA5, CDCA7L, CDCA8, CDH2, CDH6, CDK1, CDK4, CDKN3, CDO1, CDON, CENPA, CENPE, CENPF, CENPH, CENPK, CENPM, CENPN, CENPU, CENPW, CEP78, CETN2, CHAF1A, CHMP4B, CHPF, CHRAC1, CIAO2A, CIB1, CKAP2, CKB, CKS1B, CKS2, CLIC1, CLINT1, CLNS1A, CLSPN, CLU, CMSS1, CMTM3, CNBP, CNIH4, CNN3, CNP, CNTNAP3B, COA1, COA3, COA4, COA5, COL11A1, COL2A1, COL4A5, COMT, COPZ1, CORO2B, COX5B, COX6C, COX8A, CPNE3, CRB2, CREB5, CREM, CRISPLD1, CROT, CRYL1, CST3, CSTB, CTHRC1, CTNNAL1, CTNNBIP1, CXCR4, CYB5A, CYBA, CYREN, CYSTM1, DAG1, DAP, DARS1, DBF4, DBI, DCBLD2, DCT, DCXR, DDAH1, DDR1, DDT, DECR1, DEK, DHFR, DKK3, DLGAP5, DMAC1, DNAH11, DNAJC1, DNAJC19, DNAJC3, DNAJC9, DNPH1, DOK5, DPP7, DPPA4, DSN1, DTD2, DTYMK, DUSP14, DUSP6, DUT, DYNC2I2, DYRK4, E2F3, ECI2, EDNRB, EEF1A1, EEF1D, EFNB1, EFNB2, EID1, EIF3D, EIF3E, EIF3F, EIF4H, ELAVL1, EMC6, EMP2, ENC1, ENO1, EPB41L2, EPS8, ERCC1, ERGIC3, ERH, ESD, ETV1, ETV4, ETV5, EVI5, EXOSC3, EXOSC8, EXTL3, EZR, FABP5, FABP7, FADS1, FAM120AOS, FAM133B, FAM181A, FAM181B, FAM3C, FANCL, FAT1, FAT3, FBL, FBXO5, FDPS, FDX1, FEN1, FGFBP3, FGFR1, FHOD3, FKBP10, FKBP2, FN1, FOS, FOXG1, FRZB, FUS, FUT8, FUT9, FZD3, FZD8, GABARAPL2, GADD45GIP1, GAMT, GAPDH, GCSH, GHR, GINS2, GINS4, GLI3, GLO1, GMNN, GNG11, GNG12, GNG5, GNPDA1, GOLGA7, GPC3, GPC6, GPM6B, GPRC5B, GPX8, GRHPR, GRIP2, GSTK1, GSTO1, GSTP1, GSX2, GTF3C6, GTSE1, GULP1, GYG1, GYPC, H1-2, H2AJ, H2AX, H2AZ1, H2AZ2, HADHB, HAT1, HDAC1, HDLBP, HEBP1, HEBP2, HELLS, HES4, HINT1, HINT2, HLA-A, HLA-B, HLA-C, HMG20B, HMGA2, HMGB1, HMGB2, HMGN1, HMGN2, HMGN3, HMMR, HNRNPA1, HNRNPA2B1, HNRNPA3, HNRNPC, HNRNPDL, HNRNPF, HNRNPK, HNRNPM, HNRNPR, HOPX, HS6ST2, HSD17B11, HSDL2, HSP90B1, HSPA5, HSPA8, HSPB1, HSPD1, HSPE1, ID2, IDH1, IER2, IFI27L2, IFITM3, IFT25, IFT57, IGF2BP2, IGFBP2, IGSF8, IKBIP, ITGA6, ITGAE, ITGAV, ITGB5, ITGB8, ITM2B, ITM2C, ITPRID2, JARID2, JOSD2, JUN, KAT7, KCTD6, KIF20B, KIF22, KITLG, KLHDC8A, KNOP1, KPNB1, KRT10, KTN1, KXD1, LAMA4, LAMP2, LAMP5, LAMTOR1, LAMTOR4, LAMTOR5, LAP3, LARP7, LDHB, LEPROT, LEPROTL1, LGI2, LHFPL6, LHX2, LIFR, LIMCH1, LIX1, LMNB1, LMO1, LMO4, LPAR4, LRPAP1, LRRC1, LRRTM3, LSAMP, LSM2, LSM3, LSM4, LSM5, LSM6, LSM8, LTBP1, LYN, LYRM2, LZIC, MAD2L1, MAGED2, MANF, MAP3K13, MAP3K8, MARCKS, MASP1, MCM10, MCM3, MCM7, MCUB, MCUR1, MDK, MEA1, METRN, METTL21A, MGMT, MGST3, MICOS10, MIER1, MIS18BP1, MKI67, MKKS, MLEC, MLF1, MMAB, MMS22L, MND1, MOB3B, MORN2, MOXD1, MPDZ, MPST, MPV17, MRPL11, MRPL16, MRPL19, MRPL40, MRPL51, MRPL54, MRPL57, MRPS14, MRPS7, MSH6, MSI2, MSN, MT-ND6, MT2A, MTHFD2L, MTTP, MUC12, MXD3, MYDGF, MYL12A, MYL6, MYO10, NAA50, NAP1L1, NASP, NAXE, NBL1, NCCRP1, NDP, NDUFA2, NDUFA6, NDUFAF8, NDUFB2, NDUFB3, NDUFC1, NDUFS4, NECTIN3, NEDD8, NEDD9, NEFL, NEK6, NENF, NES, NFE2L2, NFIA, NFIB, NIFK, NINJ1, NKAIN3, NKAIN4, NLGN1, NMB, NME4, NMU, NOP10, NOP53, NOTCH1, NOTCH2, NPC2, NPM1, NSL1, NTN1, NTPCR, NUCKS1, NUCLEOLIN, NUDCD2, NUDT1, NUDT4, NUDT5, NUDT9, NUF2, NUFIP2, NUSAP1, OBSL1, ORC6, OST4, OSTC, P4HA1, P4HB, PAICS, PALLD, PALS1, PAM, PAQR4, PAQR8, PARP1, PAWR, PBK, PCBD1, PCDH9, PCLAF, PCNA, PCYT1B, PDIA3, PDIA4, PDIA6, PDLIM1, PDLIM2, PDLIM3, PDLIM4, PEA15, PEF1, PEX10, PEX19, PEX2, PFN1, PFN2, PGAM1, PGK1, PGM1, PHB1, PHGDH, PHPT1, PIGX, PIH1D1, PIMREG, PKM, PKN2, PLAT, PLEKHA5, PLEKHB1, PLIN3, PLPP3, PLTP, PMF1, PMP22, PNKD, PNN, PNRC2, POLD2, POLE4, POLR2E, POLR2F, POLR2G, POLR2J, POLR2L, POLR3GL, PON2, POU3F2, POU3F3, PPIA, PPIB, PPIF, PPP1CA, PPP1CC, PRC1, PRCP, PRDM16, PRDX1, PRDX3, PRDX4, PRDX6, PRELID1, PREX1, PRKDC, PRNP, PRPF38A, PRPSAP1, PRR13, PRR16, PSAP, PSAT1, PSIP1, PSMA3, PSMA4, PSMB1, PSMD11, PSMD7, PSRC1, PTBP1, PTGES3, PTGR1, PTN, PTPRG, PTPRZ1, PTTG1, PTX3, PUF60, PXDN, PXMP2, PYURF, QDPR, QKI, RAB31, RAB8B, RAC1, RACK1, RAD51AP1, RAI14, RALGPS2, RALY, RAMP1, RAN, RANBP1, RANGRF, RASSF10, RBCK1, RBIS, RBM17, RBM8A, RBMX, RCN1, RDX, REEP3, REST, REV3L, RFC1, RFC4, RFX4, RFXANK, RGCC, RGS20, RGS6, RHEB, RHOA, RHOC, RHOJ, RIC3, RIDA, RMI2, RNASEH2A, RNASEH2C, RNF130, ROBO2, RPA1, RPA2, RPA3, RPL10A, RPL11, RPL12, RPL13, RPL13A, RPL14, RPL18, RPL18A, RPL19, RPL21, RPL22, RPL22L1, RPL23, RPL23A, RPL26, RPL27, RPL27A, RPL28, RPL29, RPL3, RPL30, RPL31, RPL32, RPL35, RPL35A, RPL36, RPL36AL, RPL39, RPL39L, RPL41, RPL5, RPL7, RPL7A, RPL8, RPLP0, RPLP1, RPLP2, RPP25L, RPRM, RPS12, RPS14, RPS15, RPS15A, RPS16, RPS17, RPS18, RPS19, RPS2, RPS20, RPS23, RPS24, RPS25, RPS27, RPS27A, RPS27L, RPS28, RPS29, RPS3, RPS3A, RPS5, RPS6, RPS7, RPS9, RPSA, RRM2, RSRP1, RTRAF, S100A6, S100B, SAE1, SALL2, SALL3, SAR1A, SAT1, SCAF11, SCN1A, SCP2, SCRG1, SCUBE1, SDCBP, SDF2L1, SDF4, SDHC, SDHD, SDK2, SEC11A, SEC61B, SELENOH, SELENOK, SERBP1, SERF2, SERP1, SERPINB6, SERPINH1, SESN3, SF3B5, SF3B6, SFRP1, SFRP2, SGO1, SGO2, SH3BGRL, SIPA1L1, SIPA1L2, SIVA1, SKA2, SLC1A3, SLC25A3, SLC25A5, SLC25A6, SLC2A1, SLC2A3, SLC35F1, SLC39A1, SMC2, SMC4, SMIM19, SMIM20, SMIM30, SMIM7, SNAPIN, SNRNP25, SNRPA, SNRPB, SNRPC, SNRPD1, SNRPD2, SNRPD3, SNRPE, SNRPG, SNX17, SNX3, SNX5, SNX7, SOD1, SON, SORBS3, SORCS1, SOX1, SOX2, SOX21, SOX3, SOX6, SOX9, SPA17, SPAG16, SPARC, SPART, SPATA13, SPATA6, SPATS2L, SPC25, SPCS1, SPHK1, SPOCK1, SPRY1, SPRY2, SPRY4, SRI, SRSF10, SRSF2, SRSF3, SRSF7, SRSF9, SRY, SS18, SSB, SSBP1, SSR3, SSRP1, ST13, ST6GALNAC5, STAG2, STIM2, STK17A, STOML2, SUCLG1, SYNE2, SYPL1, TACC3, TAFA1, TBCA, TCEA1, TCEAL9, TCF4, TCF7L1, TCF7L2, TEAD2, TET1, TGFB1I1, TGIF1, TIMELESS, TIMM10, TIMM13, TIMP1, TJP1, TK1, TLE1, TMA16, TMA7, TMBIM6, TMED10, TMED9, TMEM106C, TMEM107, TMEM123, TMEM126B, TMEM131, TMEM141, TMEM14B, TMEM14C, TMEM170A, TMEM218, TMEM230, TMEM231, TMEM243, TMEM256, TMEM258, TMEM47, TMEM97, TMEM98, TMPO, TMSB10, TMX1, TNFSF10, TNIP1, TOMM7, TOP2A, TOX, TP53I13, TPI1, TPM1, TPT1, TPX2, TRA2B, TRABD2A, TRAM1, TRIAP1, TRIB2, TRIP6, TRMT112, TSEN15, TSEN34, TSPAN14, TSPAN3, TSPAN6, TTYH1, TUBA1B, TUBB4B, TUBB6, TXNIP, TYMS, TYRO3, UBA52, UBB, UBE2C, UBE2D3, UBE2L3, UBE2N, UBE2T, UBL3, UBL5, UBXN2A, UFC1, UFD1, UHRF1, UQCC2, UQCC3, UQCRB, UQCRQ, USP1, USP16, VCF2, VCP, VEPH1, VIM, VPS37B, WASF3, WASHC3, WDR54, WLS, WSCD1, WWTR1, XPO1, YIF1A, ZCCHC17, ZDHHC12, ZEB1, ZFP36L1, ZFP36L2, ZFTRAF1, ZIC3, ZNF511, ZWINT

Column: 41467_2022_33364_MOESM4_ESM.xlsx-Sheet1-gene
Caption: Supplementary Data 1
Genes (1227): ABCA1, ABCA5, ABLIM1, ACHE, ACP6, ACTL6B, ACVR2A, ADA, ADAMTS3, ADAMTS9, ADCY1, ADCY2, ADCYAP1, ADD2, ADD3, ADGRL2, ADGRL3, ADGRL4, ADM, AFF3, AGPAT2, AGTRAP, AHI1, AIF1L, AIM2, AK4, AKAP6, AKR1C1, AKR1C2, ALCAM, ALG14, ALPL, AMBN, AMMECR1, AMOT, AMPH, ANGPTL1, ANK2, ANK3, ANKRD13B, ANKRD13C, ANKRD36, ANOS1, ANTXR1, ANXA2, ANXA6, APBB3, APC2, AR, ARFGEF3, ARG2, ARHGAP15, ARHGAP18, ARHGAP29, ARHGDIG, ARHGEF10L, ARID5B, ARL4A, ARL4D, ARL8A, ARPC1B, ARPP21, ARX, ASCL1, ASCL2, ASIC4, ASNS, ASPH, ASPHD1, ASPM, ASS1, ASXL3, ATAD2, ATAD5, ATE1, ATG10, ATOH8, ATP13A2, ATP1A2, ATP1A3, ATP1B1, ATP2B4, ATP6V0A1, ATP6V1G2, ATP8A1, ATP8A2, ATP9A, AURKB, B2M, B3GALT2, B3GAT1, B4GALNT1, BAALC, BACH2, BARD1, BCHE, BCL11A, BCL11B, BCL2L11, BCL2L12, BDH2, BEX5, BID, BIRC5, BMP7, BMPR1A, BMPR1B, BOC, BOK, BRINP1, BRINP2, BRSK1, BTBD17, BTBD8, BTG2, C11orf87, C15orf61, C1QTNF4, C1orf21, C1orf216, C1orf53, C1orf54, C21orf58, C22orf42, C2orf15, C2orf80, C9orf72, CA12, CA2, CACNA1E, CACNA2D1, CACNB4, CACNG8, CADM2, CADM3, CALB1, CALY, CAMK1, CAMK1D, CAMK2B, CAMK2N1, CAMK4, CAMKMT, CAMKV, CAPRIN2, CAST, CBFA2T2, CBFB, CBLB, CBLN2, CCDC18, CCDC181, CCDC80, CCDC88C, CCN1, CCNA2, CCNB1, CCNB2, CCND1, CCND2, CCSAP, CCSER1, CD47, CD82, CD99, CDC20, CDC42EP4, CDCA3, CDCA4, CDCA5, CDCA7L, CDCA8, CDH12, CDH18, CDH4, CDH6, CDH7, CDH8, CDK1, CDK5R1, CDK5R2, CDK6, CDKAL1, CDKN1C, CDKN2D, CDKN3, CDON, CEACAM21, CELF4, CENPA, CENPE, CENPF, CENPH, CENPK, CENPM, CENPN, CENPU, CENPW, CEP126, CEP135, CES4A, CFAP298, CFAP90, CHAF1A, CHD5, CHGA, CHGB, CHL1, CHN2, CHODL, CHRDL1, CHRNA3, CHST1, CHST11, CHST2, CHST7, CHST8, CIART, CIB1, CKAP2L, CLASP2, CLSPN, CLU, CLVS1, CMTM3, CMTM6, CNGB1, CNIH2, CNN2, CNR1, CNRIP1, CNTLN, CNTN1, CNTN2, CNTNAP3B, COL11A1, COL2A1, COL4A1, COL4A2, COL4A5, COL4A6, COL5A2, COL6A1, COMTD1, CORO1A, CORO2B, CPEB3, CPLX1, CPLX2, CPNE2, CRABP1, CRABP2, CRB2, CREB5, CRISPLD1, CROT, CSPG5, CTH, CTNNA2, CTNNAL1, CTSC, CTTNBP2, CXCR4, CYLD, CYREN, CYRIA, CYYR1, DAB1, DACH1, DACH2, DACT1, DACT3, DAG1, DAP, DBNDD1, DCC, DCDC1, DCLK1, DCLK2, DCT, DDAH1, DENND1B, DEPDC1B, DHX32, DIO3, DIPK2A, DIRAS1, DIRAS3, DISP2, DKKL1, DLG2, DLGAP5, DLL1, DLL3, DLX1, DLX2, DLX5, DLX6, DMD, DMRTA1, DMTN, DNAH11, DNAJB4, DNAJC12, DNAJC3, DNASE2B, DNM1, DNM3, DOK4, DOK5, DPF1, DPF3, DPP6, DPP7, DPPA4, DRAXIN, DSEL, DTD2, DTNA, DUSP16, DUSP23, DUSP26, DUSP8, DYNC1I1, DYRK2, EBF1, ECEL1, EDN3, EDNRB, EFEMP1, EFNA4, EFNB2, EFR3B, EGLN3, ELAVL2, ELAVL4, ELMO1, ELOVL4, EMP2, EMP3, EMX2, ENC1, ENOX2, EOMES, EPB41L1, EPB41L2, EPB41L3, EPCIP, EPHA5, EPHB1, EPHX2, EPOP, EPS8, ERC1, ERC2, ERI1, ETS2, ETV1, ETV4, ETV5, EZR, F12, FABP3, FAIM2, FAM110B, FAM133A, FAM181B, FAM219A, FAM241B, FAT1, FAT3, FAXC, FBLIM1, FBLL1, FBN2, FBXL16, FBXO5, FBXW7, FEZF1, FEZF2, FGF13, FGF14, FGF19, FGF3, FGF9, FGFR1, FHL3, FILIP1, FKBP10, FLRT2, FLRT3, FN1, FNIP2, FOSB, FOXP2, FRMD4A, FRMD4B, FRRS1L, FRY, FRZB, FSTL1, FUCA1, FUT9, FXYD7, FZD1, FZD2, FZD5, FZD8, GABBR1, GABRA2, GABRB2, GABRB3, GABRG2, GAD1, GAD2, GADD45A, GADD45G, GAL, GALM, GALNT10, GALNT7, GALNTL6, GALR1, GAS1, GAS7, GCHFR, GFOD1, GFRA1, GFRA2, GINS2, GLI3, GLIPR2, GLRX, GMNN, GNAL, GNAO1, GNG11, GNG12, GNG8, GPC1, GPC3, GPC4, GPC6, GPR162, GPR176, GPR22, GPR85, GPRASP2, GPRC5B, GPX3, GPX8, GRIA1, GRIA2, GRIA4, GRID2, GRIN2B, GRIP2, GRM3, GRM5, GRP, GSE1, GSN, GSX2, GTSE1, GULP1, GYG1, GYPC, H1-2, H2AJ, HADH, HAT1, HBP1, HCRT, HDAC1, HDC, HELLS, HES1, HES5, HES6, HEY1, HGSNAT, HIP1R, HIVEP3, HLA-B, HLA-DRB1, HMGA2, HMGN5, HMMR, HOMER3, HOPX, HPCA, HPCAL1, HPCAL4, HS3ST2, HS6ST2, HSD17B11, ID2, ID3, IER3, IFI44L, IFI6, IFITM2, IFITM3, IGF2R, IGFBP5, IGFBPL1, IGSF1, IGSF10, IGSF21, IGSF3, IL17RD, INAFM1, INPP1, INPP5F, INSM1, INSM2, INTU, IPCEF1, IRF2, IRS1, ISL1, ISLR2, ISOC1, ITGA6, ITGAV, ITGB5, ITGB8, ITPRID2, JAKMIP1, JAM2, JAZF1, KALRN, KAZN, KBTBD11, KCNC2, KCNIP1, KCNIP4, KCNJ6, KCNMA1, KCNN3, KCNQ3, KCTD13, KHDRBS3, KIAA0930, KIF20B, KIF21B, KIF2C, KIF3C, KIF4A, KIFC2, KIFC3, KLF3, KLHDC8A, KLHL13, KLHL35, KLHL4, L1CAM, LAMC1, LAMP5, LDB2, LDLRAD3, LGALS1, LGALS3BP, LGI2, LHFPL4, LHX1, LHX5, LHX9, LIFR, LIMA1, LIMCH1, LIN28B, LIN7A, LIN7B, LINGO1, LIX1, LMCD1, LMO1, LMO2, LNPEP, LONRF2, LPAR4, LPCAT4, LRATD1, LRFN5, LRP10, LRRC17, LRRC24, LRRC4C, LRRC7, LRRN1, LRRN3, LRRTM3, LRRTM4, LSR, LUZP2, LY6H, LYN, LYPD1, LYSMD2, LYST, LZTS1, MACROD2, MAD2L1, MAF, MAFB, MAGEL2, MAGI2, MAL2, MAP2K1, MAP3K8, MAP7D2, MAPK8IP1, MAPK9, MAPKAPK2, MAPKAPK3, MAPRE2, MAPT, MASP1, MBP, MCM3, MDGA1, MED12L, MEF2C, MESP1, METRN, MFGE8, MFNG, MGAT3, MGAT4C, MGAT5, MGLL, MGME1, MGST1, MGST2, MID1, MIS18BP1, MKI67, MMP16, MMS22L, MN1, MND1, MOB3B, MOSMO, MOXD1, MPP3, MSRA, MTAP, MTMR6, MTURN, MUC12, MVB12B, MXD3, MYADM, MYC, MYCL, MYH9, MYO16, MYO5A, MYT1, MYT1L, NAB2, NACAD, NALF1, NAP1L3, NAP1L5, NAPB, NAV2, NBEA, NBL1, NBPF14, NBPF19, NCAN, NCKAP5, NCOA7, NCS1, NDC80, NDP, NDST4, NEBL, NECAB1, NECAB3, NECAP1, NECTIN3, NEDD9, NEGR1, NEK6, NENF, NEUROD1, NEUROD4, NEUROG1, NFASC, NFE2L2, NFIA, NFIB, NHLH1, NINJ1, NKAIN1, NKAIN3, NKAIN4, NKX6-1, NLGN4X, NME3, NMNAT2, NNT, NOL4, NOS1AP, NOTCH1, NOTCH2, NPAS3, NPAS4, NPC2, NPM3, NPTX2, NRG1, NRIP1, NRIP3, NRN1, NRP1, NRP2, NRSN1, NRXN1, NRXN3, NSG2, NTM, NTN1, NTRK2, NTRK3, NTS, NUAK2, NUDT9, NUF2, NUSAP1, NXPH1, NXT2, OBSL1, OLFM1, OLFM2, ONECUT1, ONECUT2, ONECUT3, OPN3, OPTN, OSBPL6, P4HA1, P4HTM, PACC1, PACRG, PAK5, PAK6, PAM, PAQR8, PARM1, PARP6, PAWR, PAX6, PAX7, PBK, PBX3, PBXIP1, PCDH11X, PCDH17, PCDH19, PCDH7, PCDH9, PCLAF, PCLO, PCOLCE, PCP4, PCP4L1, PCSK1, PCSK2, PDE1A, PDE4DIP, PDLIM5, PDP1, PDZD4, PDZRN4, PEAK1, PERP, PGM1, PGM2L1, PHACTR2, PHACTR3, PHF21B, PHLDA1, PIK3R1, PIMREG, PIP4P2, PIPOX, PLAAT3, PLAT, PLCB4, PLEKHB1, PLEKHD1, PLIN3, PLK2, PLK3, PLOD2, PLPP3, PLPPR1, PLPPR2, PLPPR3, PLS3, PLTP, PLXNA1, PLXNA2, PLXNA4, PLXNC1, PMP22, POU2F2, POU3F2, POU3F4, POU6F2, PPFIA2, PPM1K, PPM1L, PPP1R14C, PPP1R17, PPP1R1A, PPP2R2B, PPP2R2C, PPP2R5B, PPP3CA, PRC1, PRCP, PRDM12, PREPL, PREX1, PRICKLE1, PRIM1, PRKACB, PRKAR2B, PRKCB, PRKCZ, PRR16, PRR5, PRRT2, PRSS23, PSRC1, PTBP3, PTCHD1, PTGER3, PTPN4, PTPN5, PTPRD, PTPRE, PTPRN, PTPRO, PTPRT, PTPRZ1, PTX3, PXK, QKI, RAB11FIP2, RAB13, RAB31, RAB34, RAB38, RAB3A, RAB3B, RAB3C, RAB4B, RAB9B, RABGAP1L, RABIF, RACGAP1, RAD51AP1, RAI14, RALGAPA1, RALYL, RAMP1, RAMP2, RAPGEF5, RASD1, RASGRP1, RASSF10, RBFOX1, RBFOX3, RBPMS, RCAN2, RCAN3, REEP1, REEP3, RELL2, RELN, REM2, REST, RET, RETREG1, RFTN1, RFX4, RGCC, RGMB, RGS16, RGS17, RGS2, RGS20, RGS6, RHOC, RHOJ, RHOU, RIIAD1, RIMKLA, RIMS1, RIMS2, RIMS3, RIPOR2, RIPPLY3, RMI2, RNASEH2A, RNASEH2B, RND3, RNF152, RNF157, ROBO1, ROBO2, RORB, RPA1, RPP25, RPS6KA2, RPS6KL1, RRBP1, RRM2, RSPO1, RSPO3, RTN2, RUFY2, RUNDC3A, RUNDC3B, RUNX1T1, S100A10, S100A6, S100B, SALL1, SALL2, SALL3, SAMD14, SAMD3, SAT1, SCG2, SCGN, SCN1A, SCN2A, SCN3A, SCN3B, SCN9A, SCRG1, SCRN1, SCRT2, SCUBE1, SDC2, SDC3, SELENOP, SEMA3A, SEMA3C, SEMA4D, SEMA5A, SEMA6A, SEMA6D, SERINC5, SERPINE2, SERPINF1, SERPING1, SERPINH1, SERPINI1, SERTAD4, SETBP1, SEZ6L, SEZ6L2, SFRP1, SFRP2, SFXN3, SGO1, SGO2, SH3BP5, SH3GL3, SH3KBP1, SH3PXD2A, SHC3, SHC4, SHD, SHISA2, SHISA4, SHISA6, SHISAL1, SHISAL2A, SHROOM3, SIPA1L1, SIPA1L2, SKIL, SLA, SLAIN1, SLC12A2, SLC12A5, SLC16A1, SLC16A3, SLC17A6, SLC18B1, SLC1A2, SLC1A3, SLC22A17, SLC25A33, SLC2A1, SLC2A13, SLC2A3, SLC32A1, SLC35F1, SLC37A1, SLC4A3, SLC50A1, SLC8A1, SLCO3A1, SLCO5A1, SLF1, SLIT1, SLIT2, SLITRK6, SMAP2, SMC2, SMC4, SMCO4, SMIM18, SMIM29, SMOC1, SMYD3, SNAP25, SNAP91, SNCA, SNCG, SNTG1, SNX10, SNX18, SNX7, SNX9, SOBP, SOCS2, SORBS3, SORCS1, SOX21, SOX3, SOX6, SOX9, SP9, SPARC, SPARCL1, SPATA13, SPATS2L, SPC25, SPINT2, SPOCK1, SPOCK2, SPOCK3, SPRED1, SPRY1, SPRY2, SPRY4, SPTBN1, SRCIN1, SRRM3, SRRM4, SRY, SSTR2, ST18, ST3GAL5, ST6GAL2, ST6GALNAC5, ST8SIA2, STC1, STK17A, STK26, STK38L, STX1A, STX3, STXBP1, STXBP6, SULF2, SULT4A1, SUSD4, SV2A, SVIP, SVOP, SYN1, SYNE1, SYP, SYPL1, SYT13, SYT14, SYT2, SYT4, SYT5, SYTL2, TAC1, TACC2, TACC3, TAFA1, TAFA2, TAFA5, TAGLN2, TBR1, TCF7L1, TCF7L2, TENM1, TENM2, TENT5A, TFAP2A, TFAP2B, TGFB1I1, TGIF1, TGIF2, TH, THSD4, THSD7A, TIAM1, TIAM2, TIMELESS, TIMP1, TK1, TMA16, TMED8, TMEFF2, TMEM108, TMEM109, TMEM120A, TMEM131, TMEM131L, TMEM132B, TMEM163, TMEM178A, TMEM196, TMEM231, TMEM243, TMEM255A, TMEM35A, TMEM59L, TMEM74B, TMOD2, TMTC1, TNFRSF12A, TNFRSF1A, TNFRSF21, TNFSF10, TNIK, TNIP3, TNKS, TNNT1, TNR, TOP2A, TOX, TOX2, TP53, TPBG, TPD52L1, TPX2, TRABD2A, TRAF3IP2, TRH, TRIM56, TRIM58, TRIP6, TSHZ2, TSPAN11, TSPAN2, TSPAN7, TSTD1, TTC9B, TUBB4A, TUBB6, TUBG2, TUNAR, TYMS, TYRO3, UBE2C, UBE2D4, UBE2E2, UHRF1, UNC13A, UNC13C, UNC5C, UNC5D, USP44, UTS2, VASH2, VAT1L, VCL, VEPH1, VGF, VIPR2, VMP1, VPS37B, VSNL1, VSTM2A, VSTM2B, VSTM2L, VWA5A, WASF2, WDR86, WEE1, WFDC2, WLS, WNK2, WNT5B, WNT7A, WSB2, WWTR1, XKR4, XKR6, YBX3, YES1, YPEL3, ZBTB16, ZBTB18, ZBTB38, ZCCHC12, ZCCHC18, ZEB2, ZFHX3, ZFP36L1, ZFP36L2, ZFYVE16, ZFYVE9, ZNF25, ZNF385D, ZNF503, ZNF704, ZNF804A, ZWINT
